Paper: PMC9166783
Gene lists read by software from the paper's tables and supplementary files (Rummagene). Names were converted to human gene symbols, whatever the organism studied; row order is not kept.

Column: 41398_2022_1987_MOESM1_ESM.docx-0-Abbr_1
Caption: 2022 to measure the serum levels of 48 cytokines for the immune response (Table **S1**)  Supplementary Materials
Genes (13): CCL11, CCL2, CCL27, CCL3, CCL4, CCL5, CXCL1, CXCL10, CXCL12, CXCL9, HGF, KITLG, LIF

Column: 41398_2022_1987_MOESM1_ESM.docx-8-PDGF-β
Caption: 2022 to measure the serum levels of 48 cytokines for the immune response (Table **S1**)  Supplementary Materials
Genes (8): CCL27, CXCL10, HGF, IL13, IL7, IL9, KITLG, TNFSF10
